Source: Rummagene, which extracts columns of genes from supplementary tables. Genes are given as human symbols even where the study used another organism, and not in the table's order.

Genes (12): MTFR1, MTFR2, FIS1, MIEF2, MTFR1L, MIEF1, DNM1L, SH3GLB1, GDAP1, MTFP1, MFF, GFER
Column: ADVS-12-2410533-s002.pdf-3-Unnamed_6

Genes (12): KIF5A, MYO19, SNPH, MYO5A, RHOT2, MYO6, RHOT1, TRAK1, MFN1, FEZ1, TRAK2, KIF5B
Column: ADVS-12-2410533-s002.pdf-3-0

Genes (7): MUL1, AMFR, STUB1, ARIH1, OPTN, TOLLIP, NBR1
Column: ADVS-12-2410533-s002.pdf-3-Unnamed_11

Genes (343): ATF7IP2, TRIML2, DAAM1, ADAM10, RNF181, COX5B, TMEM256, RAVER1, TUBB6, ATP8B2, THAP5, ZCCHC10, KIF14, NSA2, ZNF217, CENPN, NDUFA9, CACHD1, AKAP8L, ZFX, CBR1, UBR2, SETD4, RPL31, PGAP1, SPTBN1, NFAT5, GNE, SCML2, UBE2E1, MYC, ZPR1, TRAPPC1, BUB1, GDF3, KRT18, CCDC167, RITA1, ARPC3, LSM5, CCND1, NPM3, RPS13, LSM3, RAB2B, VAMP8, ABCA1, ZNF518A, INSR, APOE, ARF1, MT-ATP6, MPC2, MPC1, SLC38A2, MRPS18C, ZNF528, MT2A, KDM6A, NNAT, S100A13, TPRKB, ENY2, DDX56, NDUFA2, RBX1, SLC1A3, DMXL1, SNRPE, GEMIN6, CFAP68, ACAA2, RPL27A, MIA3, CXCL5, EFEMP1, CRABP2, USP9X, ITGA6, SAMD8, TMSB10, SMG1, UBE2E3, TMEM258, NDUFA8, COL4A5, ATP6V1D, NDUFV1, TPMT, RPL34, RPS23, LSM8, USP33, CENPE, PCMTD2, KLHL4, WDFY1, RPL21, AXL, MT1G, LRP6, COX6B1, LRCH3, CUL5, ARID2, ZNF43, STX18, NUP155, CHIC2, PAF1, GSTO1, UBA52, MND1, TOMM22, PRKX, DCAF16, CYCS, URM1, CHRDL1, NUFIP2, ZNF460, VIM, JMJD1C, UCHL3, XRCC2, COX7A2, MT-ND3, UCKL1, ZFAND2A, GNA14, MDK, DCTN6, ZZZ3, ERICH1, GNG5, PLS3, LAMTOR5, IGF2BP3, ATP1A2, HSD17B7, DST, IZUMO2, CALB1, PDK3, COCH, ISY1, CEP97, RPRD2, HTATIP2, NMI, SACS, GPC4, PRR15, MRPS35, NLGN2, RPL7, MACF1, MT1E, L2HGDH, ARGLU1, RPS12, RICTOR, RPL30, HSPE1, MED13, ZNF587B, SLC39A10, ETV4, KDM5C, SALL4, NDUFB5, ZDHHC21, RPL41, RBM3, TMEM14B, TIMM8B, SNU13, TUSC3, NDUFA5, SUCLG1, RAD51C, RPS27A, CAPN6, SUB1, ADAM17, COX6C, BOLA3, FAM199X, NPTX1, MT1F, FGF19, ZNF451, KIF5C, NOVA2, MRPL48, ITGB3BP, LRRC59, TTC28, COXFA4, WWC2, AP1S2, SSNA1, CHCHD1, NDUFB3, APC, RFX3, PTPRZ1, AASS, LANCL1, CCNI, TROAP, RPF2, TMEM141, IER3, DCTN3, TNRC6B, ATG3, CIART, DPY30, ASPM, TEX14, UBXN7, RPS24, NPIPA5, RPL38, ZMAT2, TFRC, FAN1, FGF2, NRF1, RBM41, ATP6V1H, SRSF2, MMP16, SCP2, CHCHD4, MYO5C, GTF2H5, RPS11, CDA, RPS25, DHRS3, UQCRHL, POLR2K, TTC17, ATR, TCEAL2, SDCCAG8, RPS17, GYPC, CASP3, MMAB, UBE2D2, FBXW11, PRR13, PRDX6, JPH4, EP400, RPS3A, MED31, GOLGB1, MAP2K6, TMSB15B, BLTP1, MAGI2, MOB4, GFPT1, BOD1L1, DPPA5, ZNF280C, PSMA4, TRIM14, SF3B6, MIEN1, XIAP, TRAF7, SEMA3A, OGT, NAP1L3, GDF11, FAM229B, RAB25, PPIA, NCAPG2, FOXN2, NAA38, COX7B, UXT, BLTP3A, RPL27, EIF3K, MED14, RPS27, TOMM7, PLBD1, DPPA2, RRM2B, MPV17L, ZNF880, PLAG1, MRPL47, ANKRD50, COBL, NDUFB1, LLPH, HEY2, NDUFA3, RPL23, LRIG1, PKIB, LEFTY2, ZFYVE21, NMNAT2, MAP1LC3B, TSEN34, MCTS1, DPPA3, IGSF1, UROD, CCDC28B, POLA1, RBBP7, MT-CO2, ANP32B, KIAA1586, HSBP1, FAR1, UQCRH, PHF6, PFDN2, SMARCA1, RHOT2, MKNK1, IGF2R, ZNF292, ZNF675, DECR1, ZNF519, NDUFA1, PCMTD1, NODAL, RBP1, CSNK1A1
Column: ADVS-12-2410533-s001.xls-common_DEGs-Supplementary_Table_1_Commonly_dysregulated_genes_among_KS_and_female_lines_compaed_to_the_XY_line

Genes (123): NKD1, JADE1, SMAD6, TMEM123, TBXT, PDP1, CFAP95, CRIP2, LEF1, ABCC2, SHISAL2B, PIEZO1, WNT3, PDE4B, APOA1, RGS2, TBX3, MAFF, DIAPH2, HESX1, FSCN1, APOBEC3D, CD1D, KCNMB4, EGR1, TGFB1, CHD3, EDN1, TSKU, CXCL5, TBL2, ANKDD1A, EOMES, TNFRSF11B, TSPAN14, ZFP36, RFLNB, FILIP1, SRD5A3, RASD1, TCAF1, SORBS2, KLF6, GEM, LDB2, IGFBP3, CLDN4, WNT5B, KCNN2, DDAH1, GULP1, PPP2R2B, MID1, TCF7L1, ADM, ZNF518B, KRT8, SPP1, GAD1, GATA5, LRIG3, PPP1R15A, APLNR, SERPINE2, USP44, RBP1, AEN, RNF24, JAKMIP1, B3GNT7, NODAL, GPR158, PCDH18, SP5, SOX17, CCR7, KCNJ2, SLC35G2, CLU, CFC1B, MPPED2, MACROH2A2, PRDM14, TCEAL5, VAMP8, GPR176, AFP, MSX1, GREM1, OR5H15, TRPC6, PCDH10, RASSF1, GLIPR1L1, LMCD1, WLS, STC1, SGCD, HAS2, BTG1, DEFB107B, ATCAY, CAMKK2, SMPDL3B, NOTUM, TCEAL7, DKK1, USP53, RND3, VANGL1, PLK2, AASS, GSTO1, CNMD, FGF17, STIL, HDAC9, TSPAN18, SOX2, LEFTY2, MIXL1, TRIB1, APOBEC3C
Column: ADVS-12-2410533-s004.xlsx-12h_deg_common-Supplementary_Table_3_Common_DEGs_among_KS1_KS2_and_HS980_after_SOX2_KD

Paper: PMC12005746
